Paper: PMC7976700
Source: Rummagene, which extracts columns of genes from supplementary tables. Genes are given as human symbols even where the study used another organism, and not in the table's order.

Column: 40246_2021_318_MOESM2_ESM.xlsx-Table_S4-Supplementary_Table_S4_List_of_cluster-containing_genes
Caption: 77 million entries and small indels (SIDs, ~ 3 million) from the Phase III **1**  Additional file 2: Supplementary Table S1. Information on genomic features and markers. Supplementary Table S2. Properties of genetic-variant hotspots and hotspot clusters. Supplementary Table S3. Properties of selection hotspots. Supplementary Table S4. List of cluster-containing genes. Supplementary Table S5. Estimated ages of retrotransposons. Supplementary Table S6. Disease-related variants in GV hotspots and clusters. Supplementary Table S7. Overlap of genetic-variant hotspots or clusters with recombination hotspots. Supplementary Table S8. Autosomal sequences (in base pairs) in different genomic zones and replication phases that overlap with hotspots or clusters. Supplementary Table S9. Enrichment and selection status of hotspots in seven immune system gene loci. Supplementary Table S10. Genomic-feature distributions in genomic regions belonging to different replication-phase segments among 500-kb Genic, Proximal and Distal zones. Supplementary Table S11. Functional annotation of Distal-zone genes
Genes (399): ABCA7, ABCC2, ABLIM2, ACOX1, ACSF3, ADAMTS17, ADAMTS2, ADAP1, ADARB2, ADCY9, ADD2, ADGRA1, ADGRB1, ADGRG1, ADI1, AGMO, AIRE, AK1, AMPH, ANKDD1A, ANKRD11, ANO4, AP3D1, AP5Z1, ARHGAP10, ARHGAP15, ARHGAP39, ARHGAP45, ARHGEF10, ART4, ASAP2, ASTN2, ATN1, ATP11A, ATP13A3, ATP6V1C2, ATP8A2, ATP9B, AXIN1, B3GAT1, B4GALNT3, BAIAP2, BCR, C12orf57, C1S, C7orf33, CA5A, CACNA1C, CACNA2D3, CAGE1, CAMK1D, CAMK2B, CAMTA1, CBFA2T3, CCDC66, CCDC7, CCDC77, CCSER1, CD300A, CDCA2, CDCA7L, CDH12, CDH13, CDH4, CDK10, CDYL, CELSR1, CEP112, CERK, CERS4, CES1, CFAP46, CFAP74, CFD, CHMP1A, CLBA1, CLCN7, CMIP, CNBD1, CNKSR3, CNTN4, CNTN5, CNTN6, COL18A1, COL23A1, COL5A1, COL6A2, COMT, CPSF3, CRIP2, CRMP1, CROCC, CRPPA, CSMD1, CSMD2, CTDP1, CTSB, CWF19L2, CYTH4, DCC, DDT, DDTL, DEFB1, DERA, DHRS4, DHRS4L2, DIDO1, DIP2C, DLG2, DLGAP2, DMRT1, DNAH11, DNAH17, DNAH9, DOCK1, DOK7, DPYD, DTHD1, DTWD2, DVL1, ENTREP2, EPHA8, ERBB4, ERG, EVA1C, EVC, FAIM2, FAM13A, FBRSL1, FDFT1, FHIT, FIBCD1, FSHR, FTCD, GAB2, GABPB1, GABRB3, GABRG3, GADL1, GAK, GALNT9, GARIN5A, GDPD4, GEN1, GET4, GMDS, GNG7, GOLGA3, GRK1, GSE1, GYPA, HACE1, HDAC4, HDAC9, HEATR1, HHAT, HLA-DRB5, HLTF, HNRNPDL, HS3ST4, IFITM10, IGF1R, IGLL5, IL34, INPP5A, IPCEF1, ITGA8, ITGAE, ITGBL1, JAKMIP1, KATNAL1, KBTBD11, KCNAB2, KCNIP3, KCNK9, KIF26A, KIRREL3, KLHDC4, KNDC1, KSR2, KYNU, LILRA3, LILRA6, LILRB3, LINGO1, LINGO2, LMF1, LONP1, LPCAT1, LPIN2, LRRC27, LRRTM4, LRWD1, LUC7L, MAD1L1, MAP3K19, MAP4K1, MAPK8IP3, MARCHF1, MBP, MCPH1, MCTP2, MED16, MEGF6, MFSD12, MGRN1, MICALL2, MLYCD, MNAT1, MOB2, MRAP, MSRA, MTERF3, MTMR7, MTUS2, MUC2, MXRA8, MYBBP1A, MYO5B, MYOM2, MYT1L, NACC2, NAV3, NCOR1, NECAB2, NELL1, NETO1, NFATC1, NFATC2, NGEF, NLRP2, NLRP5, NPHP4, NRXN3, NSD2, NSUN6, NTM, NTN1, NTSR1, NUBPL, NXN, NXPH1, ODAD3, OSBPL5, P3H2, PAH, PALM, PARVB, PCCB, PCNX1, PDE4D, PDE6B, PDE9A, PDGFA, PDXK, PEAK3, PEX5, PFKFB3, PFKP, PGS1, PIEZO1, PIK3R6, PITRM1, PKD1, PKD1L2, PLA2G7, PLCH2, PLEKHA8, PNPLA7, POLR2E, POLR2J, POU2AF1, PPP2CB, PPP2R2A, PPP2R2C, PPP3R1, PPP5C, PRB2, PRB4, PRDM15, PRDM16, PRKCB, PRKCZ, PRLH, PRR5, PRR5-ARHGAP8, PSG1, PSG3, PSTPIP1, PTMA, PTPN20, PTPRD, PTPRE, PTPRN2, PXYLP1, QTGAL, RAB27A, RAD52, RADIL, RALB, RAPGEF2, RARA, RASGEF1C, RBFOX1, RBFOX3, REDIC1, RFC4, RFX3, RGS12, RHPN1, RICTOR, RMI2, RNASET2, RNF11, RNH1, RPH3AL, RUNX1, RYR3, SARDH, SDK1, SGCZ, SH3TC1, SHANK2, SLC19A1, SLC22A10, SLC22A25, SLC25A18, SLC35D4, SLC35F4, SLC38A8, SLC39A13, SLC4A8, SLC6A19, SLC8A1, SLC9A9, SLCO4A1, SLIT2, SMARCA2, SMC6, SMOC2, SMYD3, SNX29, SORCS2, SPACA3, SPI1, SPIDR, SPMAP2, SPNS2, SPPL2B, SQOR, SRBD1, STXBP2, TAFA5, TBC1D16, TBCD, TCF25, TDRD6, TEKT5, TEKTIP1, TEX14, THSD4, TMEM132B, TMEM132D, TMEM14C, TMEM65, TNFAIP2, TNK2, TNNT3, TNRC18, TOGARAM2, TPO, TPPP, TRAF3IP3, TRMT9B, TRPM2, TRPM5, TSC2, TSPEAR, TUBGCP2, UBE2E1, UGGT2, USP35, VAV2, VDAC1, VIPR2, VWC2, WASHC2A, WDFY4, WFS1, WNT7B, WWOX, XKR6, XXYLT1, ZDHHC14, ZEB1, ZFR2, ZFTRAF1, ZGPAT, ZNF331

Column: 40246_2021_318_MOESM2_ESM.xlsx-Table_S9-Supplementary_Table_S9_Enrichment_and_selection_status_of_hotspots_in_seven_immunoprotein_gene_loci
Genes (6): HLA-C, IGH, IGK, IGL, TRB, TRG
